Paper: PMC12847285
Source: Rummagene, which extracts columns of genes from supplementary tables. Genes are given as human symbols even where the study used another organism, and not in the table's order.

Column: fcvm-12-1714639.nxml-Table_3-Gene
Genes (7): AKT1, GAPDH, HSP90AA1, MAPK1, MAPK14, MAPK3, TP53
